Paper: PMC7757131
Source: Rummagene, which extracts columns of genes from supplementary tables. Genes are given as human symbols even where the study used another organism, and not in the table's order.

Column: ijmsv18p0419.nxml--Gene_symbol
Caption: Table **1**  The differentially expressed mRNAs in the NSCLC, top 25 down and up regulated mRNAsIGLL1KCNMA1COL15A1SEPT5-GP1BBPPBPRFX4SLIT3NR1H4F2RL3GMDSATXN1HTR7IL12AREG1CPZBTB48GREM2UGT1A3SLC25A21HTN1TNS1IFIH1CELA2BIL5MYOTCDKN1AFASSESN1FDXRPPM1DBTG2DDB2CYP39A1XPCMDM2GADD45ACOL8A1CYP4F11TNP1ATF3RGS9BAXZNF670-ZNF695ADGRE2NRXN3RYR1SYNGR4MLNRFOXE3SPIN2A
Genes (46): ADGRE2 ATF3 ATXN1 BAX BTG2 CDKN1A CELA2B COL15A1 COL8A1 CYP39A1 CYP4F11 DDB2 F2RL3 FAS FDXR FOXE3 GADD45A GMDS GREM2 HTN1 HTR7 IFIH1 IGLL1 IL12A IL5 KCNMA1 MDM2 MLNR MYOT NR1H4 NRXN3 PPBP PPM1D RFX4 RGS9 RYR1 SESN1 SLC25A21 SLIT3 SPIN2A SYNGR4 TNP1 TNS1 UGT1A3 XPC ZBTB48
